Paper: PMC7490877
Source: Rummagene, which extracts columns of genes from supplementary tables. Genes are given as human symbols even where the study used another organism, and not in the table's order.

Column: 13395_2020_Article_245.nxml--Gene_name
Caption: The PCR primers for PGC**1**  The list of PCR primersPGC1aFNDC5DRP1FIS1LC3BPINK1PARKINGAPDH
Genes (5): FIS1, FNDC5, GAPDH, MAP1LC3B, PINK1
